Paper: PMC11530239 (part 1 of 3)
Gene lists read by software from the paper's tables and supplementary files (Rummagene). Names were converted to human gene symbols, whatever the organism studied; row order is not kept.

Column: elife-94811-supp1.xlsx-DCP1aKO_WT-Unnamed_7
Genes (874): ABCA2, ABHD14B, ABI3BP, ABITRAM, ABRAXAS1, ACAD11, ACADL, ACAN, ACAP1, ACAT2, ACE2, ACP2, ACSBG1, ACSL6, ACSM3, ACVR1C, ACVRL1, ADAM22, ADAMTS1, ADAMTS12, ADAMTS13, ADAMTS14, ADAMTS18, ADAMTS4, ADAMTSL1, ADAMTSL4, ADGRD2, ADGRE2, ADM2, ADM5, AFF3, AHNAK2, AJM1, AKR7L, ALDH1A1, ALDH1A2, ALPK2, ALS2CL, ALYREF, AMBN, AMPD3, AMT, ANAPC2, ANGPTL2, ANK1, ANKLE2, ANKRD13B, ANTXR2, ANXA1, AP1B1, APOBEC3B, APOLD1, APOM, AR, ARID5B, ARRDC1, ARSA, ARSG, ARSJ, ART5, ARTN, ASCC2, ASDURF, ASGR1, ASPG, ASS1, ASTN1, ATF4, ATG16L2, ATP2B3, ATP6V0E2, AZI2, B9D1, BAALC, BAIAP2L2, BAMBI, BARX2, BASP1, BBLN, BDH1, BDNF, BEST1, BMPER, BRINP2, BRINP3, BRSK2, BSN, BTK, BTN3A3, C16orf96, C22orf39, C2orf72, C5, C6orf141, CA2, CABP1, CACNA1B, CADM2, CALHM5, CALR, CAMK1G, CATSPER2, CBFA2T3, CBX3, CBX6, CCDC116, CCDC117, CCDC122, CCDC134, CCDC141, CCDC150, CCDC169, CCDC191, CCDC80, CD68, CD9, CDC14A, CDC45, CDH10, CDH12, CDH22, CDHR1, CDK2AP1, CDK5RAP2, CDKN2B, CDKN2C, CDPF1, CEACAM19, CEL, CELF2, CELSR3, CEP192, CERCAM, CFAP157, CFHR1, CFI, CHAC1, CHGB, CHKB, CHN2, CHRDL1, CHSY3, CKMT1A, CKMT1B, CLSTN2, CLU, CNTNAP2, CNTRL, COL12A1, COL21A1, COL23A1, COL27A1, COL2A1, COL5A2, COL6A3, COL6A6, COLEC12, COMT, COQ4, CORO2B, CPAMD8, CPE, CPED1, CPLX1, CPNE7, CPS1, CPT1B, CRACR2B, CRAT, CSDC2, CTSZ, CTXND1, CUL4B, CXCL12, CYB5R3, CYBRD1, CYCS, CYP2E1, DACH1, DACH2, DCP1A, DCT, DDA1, DDIT3, DDIT4, DDN, DDT, DDX31, DENND2A, DENND6B, DERL3, DES, DHCR24, DHRS2, DHRS3, DIO2, DKK3, DLL1, DMRT3, DMRTA2, DNAH1, DNAJB6, DNAJC22, DNM1, DOCK4, DOCK6, DPP7, DPYSL3, DRD2, DRG1, DTX3, DTX4, DYNC1I1, DYNC2H1, DYNC2I2, EBF2, EBF4, ECPAS, EDA2R, EDEM1, EDNRB, EFNB2, EGF, EGFL7, EIF3B, EIF4ENIF1, ELMO1, ELP1, EMX1, EN2, ENDOG, ENG, EPHA7, EPHX2, EPSTI1, ERBB4, ESAM, ESRP2, ETS1, ETV1, ETV5, EXD3, EYA2, FAAH2, FABP6, FAM133A, FAM163A, FAM184B, FAM20C, FAM222A, FAM229A, FAM78A, FAT3, FBLL1, FBLN2, FBXL7, FBXO36, FDXR, FER1L5, FERMT1, FGFBP1, FHAD1, FHIT, FLT1, FOLR1, FOXA3, FOXB1, FOXC1, FOXF1, FOXO4, FREM1, FUT1, FUT9, FZD10, FZD8, G0S2, GABBR2, GABRD, GAL3ST1, GAL3ST2, GALC, GALNT3, GARNL3, GCNT2, GDF9, GET1-SH3BGR, GET4, GFRA1, GFRA3, GIPR, GJA5, GJB7, GLA, GNA12, GNAO1, GNG2, GOLGA3, GOLGA7B, GPC6, GPR107, GPR35, GPR39, GPR61, GPSM1, GPSM3, GPX3, GRAMD4, GRIK2, GRIN1, GRIN2C, GRIP2, GRK3, GSDMB, GTF3C4, GUCD1, GUCY1A1, GUCY1B1, H1-0, H2AC25, HAPLN2, HAUS4, HBQ1, HCLS1, HCN3, HDAC10, HDAC9, HDHD3, HDHD5, HEMK1, HES5, HFM1, HGSNAT, HHIP, HIC1, HLA-DOB, HLA-DRB1, HLA-DRB5, HMGCS1, HOXA1, HOXA10, HOXA11, HOXA13, HOXA4, HOXA5, HOXA6, HOXB2, HOXC10, HOXC12, HOXD11, HR, HRAS, HSBP1L1, HSF2BP, HSF4, HSPA1A, HSPB1, HSPE1-MOB4, HTR2C, HTR3A, HTR6, HYAL3, ICAM5, IFI27L2, IGDCC4, IKZF2, IL20RB, IL2RB, IMPDH2, INA, INPP5D, INPP5E, IQCN, IQSEC3, ISM1, ITGA11, ITGA8, ITGA9, ITIH4, JAG2, JAKMIP2, JDP2, JUND, KCNAB3, KCNC1, KCNE4, KCNH2, KCNK2, KCNS1, KCNT1, KCNV1, KCTD12, KCTD17, KDELR2, KIAA1210, KIAA1217, KIAA1958, KIF12, KIF26B, KLF5, KLHL3, KLK10, KNDC1, KRCC1, KREMEN1, KREMEN2, KYAT1, LAMA1, LAMA2, LAMA4, LAMB3, LAMC3, LCN15, LCP1, LEFTY1, LGALS1, LGALS3, LGR5, LHX1, LIMK2, LIPE, LMCD1, LMF1, LMO7, LNX1, LPAR1, LPCAT4, LPL, LRATD2, LRRC15, LRRC4, LRRC66, LRRTM4, LRSAM1, LSAMP, LZTS1, MACROD1, MAD1L1, MAFB, MAL2, MAMDC4, MAML2, MAN1B1, MANBA, MANSC1, MAOA, MAP2, MAP3K15, MAPK12, MAPK13, MAPK15, MARCHF1, MAT1A, MATK, MCM5, MEIOC, MEIOSIN, MEIS2, MELTF, METTL27, MKX, MLC1, MLXIPL, MMP11, MMP2, MMP23B, MNX1, MRM2, MRPL40, MRRF, MST1, MXRA8, MYD88, MYH9, MYO15B, NAAA, NBEAL2, NCALD, NCKAP1L, NCKAP5, NCS1, NDRG1, NDUFC2-KCTD14, NEFH, NEIL1, NELL1, NELL2, NES, NF2, NHSL1, NHSL2, NIM1K, NKAIN2, NME1-NME2, NMI, NMNAT2, NOC4L, NOL3, NOS3, NOTCH1, NOXA1, NPC1L1, NPDC1, NPNT, NPY1R, NPY5R, NR2F1, NRARP, NRP1, NRXN3, NT5E, NUP214, NUPR1, NWD2, OAS3, OBI1, OLFM2, OPRL1, OSMR, OTUD7A, PACSIN2, PADI3, PALM3, PALMD, PAQR6, PARVB, PCBP3, PCDH17, PCDH7, PCDH9, PCDHB2, PCSK2, PDE11A, PDE1B, PDE4B, PDGFC, PDIA2, PDIA4, PES1, PFKFB4, PGAM5, PHF21B, PHF5A, PHYHD1, PIGZ, PIM3, PKIA, PKN3, PLCB2, PLCL1, PLD5, PLEKHA4, PLEKHA6, PLEKHH1, PLPP7, PLTP, PLXNA4, PLXNB1, PLXNB2, PMAIP1, PMF1-BGLAP, PNCK, POU6F2, PPARA, PPM1F, PPP1R13L, PPP1R14C, PPP1R26, PPP1R3E, PPP4R4, PPP6R2, PRADC1, PRAME, PRDM8, PRICKLE1, PRKCH, PRODH, PRR35, PRR5, PRRC2B, PRSS23, PRSS27, PRSS53, PRSS8, PTAFR, PTGER2, PTH1R, PTP4A1, PTPN3, PTPRO, PTPRZ1, PVALB, PXMP2, QPCT, QSOX2, RAB37, RAB3C, RAB7B, RABEPK, RABL2B, RAC1, RAI2, RALGDS, RALGPS1, RANBP1, RANGAP1, RAPGEF1, RAPGEF3, RASA3, RASAL1, RASD2, RASGEF1C, RASGRP3, RASL10A, RDM1, RERG, RGL1, RGPD8, RGS11, RHBDD3, RHBDF2, RHBDL1, RIBC2, RIMS1, RIMS2, RND2, RNF123, RNF175, RNF185, ROR1, RPL15, RPL22L1, RPL29, RPL3, RPL32, RPL35, RPL7A, RPRML, RPS19BP1, RTCB, RTL10, RTN1, RUNX1T1, RUNX2, RUNX3, S1PR3, SALL4, SARM1, SAT1, SCAI, SCARA5, SCARF2, SCART1, SCG5, SCN2B, SCN9A, SCO2, SCUBE1, SDF2L1, SELENOM, SELENOO, SELENOS, SEMA3C, SEMA6D, SEPTIN5, SERPINB9, SESN2, SETBP1, SEZ6L, SH2D3C, SH3BGRL3, SH3GL2, SH3GLB2, SHANK3, SHISA2, SHROOM2, SIPA1L2, SIRAL2, SKAP1, SKAP2, SKIDA1, SLAIN1, SLC13A4, SLC15A4, SLC16A5, SLC16A7, SLC16A8, SLC17A9, SLC19A3, SLC1A1, SLC1A4, SLC24A4, SLC25A21, SLC2A4, SLC31A2, SLC35E4, SLC4A10, SLC4A11, SLC5A12, SLC68A1, SLC6A11, SLC6A17, SLC6A9, SLC7A11, SLC7A8, SLC9A5, SLIT2, SLITRK1, SLITRK3, SMARCB1, SMC1B, SMTN, SNAP29, SNCA, SNCB, SNCG, SNED1, SNRPD3, SNX19, SNX30, SORBS2, SORCS1, SORCS2, SP110, SPACA9, SPAG4, SPAG6, SPATA18, SPG11, SPINK5, SPMIP4, SPOCK3, SPRN, SPRY2, SQOR, ST14, ST3GAL1, ST3GAL3, ST6GALNAC6, STMND1, STX1B, SUCLG2, SULT1A3, SULT1A4, SULT1C4, SULT4A1, SUSD2, SYN2, SYNPO, SYP, SYT13, SYT3, SYT9, SYTL5, TAF1B, TANGO2, TAX1BP1, TBC1D10A, TCEAL7, TCHH, TCN2, TDG, TEX14, TEX19, TEX22, TFAP2A, TFIP11, THAP7, THBS3, THSD7A, TIMP4, TJP2, TLE4, TMEFF2, TMEM121B, TMEM144, TMEM145, TMEM154, TMEM179, TMEM203, TMEM245, TMEM35A, TMEM42, TMEM74B, TMEM91, TMPRSS13, TMT1A, TNC, TNFRSF1B, TNFRSF25, TNFRSF9, TNRC18, TOB2, TOP3B, TOR1B, TOR2A, TOR4A, TP53I3, TRABD, TREX2, TRIM32, TRIM58, TRIM7, TRIM73, TRPV2, TRUB2, TSC1, TSPAN11, TSPAN12, TSPAN13, TSPAN32, TSPAN7, TSSK3, TTLL12, TTLL3, TTYH3, TUBB2A, TUBGCP6, TXLNB, TXN2, UBE2B, UBE2L3, UFD1, ULBP1, ULK1, UNC13A, UNC5A, UNCX, USP20, VAMP8, VAV2, VAV3, VIPR2, VSIR, WHRN, XBP1, XRCC6, YWHAH, ZBED4, ZBTB26, ZBTB6, ZDHHC11, ZDHHC22, ZER1, ZFP37, ZFR2, ZMAT1, ZMAT3, ZMAT5, ZNF26, ZNF28, ZNF285, ZNF331, ZNF35, ZNF441, ZNF469, ZNF471, ZNF483, ZNF497, ZNF502, ZNF577, ZNF605, ZNF630, ZNF649, ZNF681, ZNF79, ZNF793, ZNF804A, ZNF83, ZNF84, ZNF85, ZNF883, ZNF891, ZSCAN16, ZSCAN18

Column: elife-94811-supp1.xlsx-DCP1aKO_WT-Unnamed_8
Genes (872): ABCA2, ABHD14B, ABI3BP, ABITRAM, ABRAXAS1, ACAD11, ACADL, ACAN, ACAP1, ACAT2, ACE2, ACP2, ACSBG1, ACSL6, ACSM3, ACVR1C, ACVRL1, ADAM22, ADAMTS1, ADAMTS12, ADAMTS13, ADAMTS14, ADAMTS18, ADAMTS4, ADAMTSL1, ADAMTSL4, ADGRD2, ADGRE2, ADM2, ADM5, AFF3, AHNAK2, AJM1, AKR7L, ALDH1A1, ALDH1A2, ALPK2, ALS2CL, ALYREF, AMBN, AMPD3, AMT, ANAPC2, ANGPTL2, ANK1, ANKLE2, ANKRD13B, ANTXR2, ANXA1, AP1B1, APOBEC3B, APOLD1, APOM, AR, ARID5B, ARRDC1, ARSA, ARSG, ARSJ, ART5, ARTN, ASCC2, ASDURF, ASGR1, ASPG, ASS1, ASTN1, ATF4, ATG16L2, ATP2B3, ATP6V0E2, AZI2, B9D1, BAALC, BAIAP2L2, BAMBI, BARX2, BASP1, BBLN, BDH1, BDNF, BEST1, BMPER, BRINP2, BRINP3, BRSK2, BSN, BTK, BTN3A3, C16orf96, C22orf39, C2orf72, C5, C6orf141, CA2, CABP1, CACNA1B, CADM2, CALHM5, CALR, CAMK1G, CATSPER2, CBFA2T3, CBX3, CBX6, CCDC116, CCDC117, CCDC122, CCDC134, CCDC141, CCDC150, CCDC169, CCDC191, CCDC80, CD68, CD9, CDC14A, CDC45, CDH10, CDH12, CDH22, CDHR1, CDK2AP1, CDK5RAP2, CDKN2B, CDKN2C, CDPF1, CEACAM19, CEL, CELF2, CELSR3, CEP192, CERCAM, CFAP157, CFHR1, CFI, CHAC1, CHGB, CHKB, CHN2, CHRDL1, CHSY3, CKMT1A, CKMT1B, CLSTN2, CLU, CNTNAP2, CNTRL, COL12A1, COL21A1, COL23A1, COL27A1, COL2A1, COL5A2, COL6A3, COL6A6, COLEC12, COMT, COQ4, CORO2B, CPAMD8, CPE, CPED1, CPLX1, CPNE7, CPS1, CPT1B, CRACR2B, CRAT, CSDC2, CTSZ, CTXND1, CUL4B, CXCL12, CYB5R3, CYBRD1, CYCS, CYP2E1, DACH1, DACH2, DCP1A, DCT, DDA1, DDIT3, DDIT4, DDN, DDT, DDX31, DENND2A, DENND6B, DERL3, DES, DHCR24, DHRS2, DHRS3, DIO2, DKK3, DLL1, DMRT3, DMRTA2, DNAH1, DNAJB6, DNAJC22, DNM1, DOCK4, DOCK6, DPP7, DPYSL3, DRD2, DRG1, DTX3, DTX4, DYNC1I1, DYNC2H1, DYNC2I2, EBF2, EBF4, ECPAS, EDA2R, EDEM1, EDNRB, EFNB2, EGF, EGFL7, EIF3B, EIF4ENIF1, ELMO1, ELP1, EMX1, EN2, ENDOG, ENG, EPHA7, EPHX2, EPSTI1, ERBB4, ESAM, ESRP2, ETS1, ETV1, ETV5, EXD3, EYA2, FAAH2, FABP6, FAM133A, FAM163A, FAM184B, FAM20C, FAM222A, FAM229A, FAM78A, FAT3, FBLL1, FBLN2, FBXL7, FBXO36, FDXR, FER1L5, FERMT1, FGFBP1, FHAD1, FHIT, FLT1, FOLR1, FOXA3, FOXB1, FOXC1, FOXF1, FOXO4, FREM1, FUT1, FUT9, FZD10, FZD8, G0S2, GABBR2, GABRD, GAL3ST1, GAL3ST2, GALC, GALNT3, GARNL3, GCNT2, GDF9, GET4, GFRA1, GFRA3, GIPR, GJA5, GJB7, GLA, GNA12, GNAO1, GNG2, GOLGA3, GOLGA7B, GPC6, GPR107, GPR35, GPR39, GPR61, GPSM1, GPSM3, GPX3, GRAMD4, GRIK2, GRIN1, GRIN2C, GRIP2, GRK3, GSDMB, GTF3C4, GUCD1, GUCY1A1, GUCY1B1, H1-0, H2AC25, HAPLN2, HAUS4, HBQ1, HCLS1, HCN3, HDAC10, HDAC9, HDHD3, HDHD5, HEMK1, HES5, HFM1, HGSNAT, HHIP, HIC1, HLA-DOB, HLA-DRB1, HLA-DRB5, HMGCS1, HOXA1, HOXA10, HOXA11, HOXA13, HOXA4, HOXA5, HOXA6, HOXB2, HOXC10, HOXC12, HOXD11, HR, HRAS, HSBP1L1, HSF2BP, HSF4, HSPA1A, HSPB1, HSPE1-MOB4, HTR2C, HTR3A, HTR6, HYAL3, ICAM5, IFI27L2, IGDCC4, IKZF2, IL20RB, IL2RB, IMPDH2, INA, INPP5D, INPP5E, IQCN, IQSEC3, ISM1, ITGA11, ITGA8, ITGA9, ITIH4, JAG2, JAKMIP2, JDP2, JUND, KCNAB3, KCNC1, KCNE4, KCNH2, KCNK2, KCNS1, KCNT1, KCNV1, KCTD12, KCTD17, KDELR2, KIAA1210, KIAA1217, KIAA1958, KIF12, KIF26B, KLF5, KLHL3, KLK10, KNDC1, KRCC1, KREMEN1, KREMEN2, KYAT1, LAMA1, LAMA2, LAMA4, LAMB3, LAMC3, LCN15, LCP1, LEFTY1, LGALS1, LGALS3, LGR5, LHX1, LIMK2, LIPE, LMCD1, LMF1, LMO7, LNX1, LPAR1, LPCAT4, LPL, LRATD2, LRRC15, LRRC4, LRRC66, LRRTM4, LRSAM1, LSAMP, LZTS1, MACROD1, MAD1L1, MAFB, MAL2, MAMDC4, MAML2, MAN1B1, MANBA, MANSC1, MAOA, MAP2, MAP3K15, MAPK12, MAPK13, MAPK15, MARCHF1, MAT1A, MATK, MCM5, MEIOC, MEIOSIN, MEIS2, MELTF, METTL27, MKX, MLC1, MLXIPL, MMP11, MMP2, MMP23B, MNX1, MRM2, MRPL40, MRRF, MST1, MXRA8, MYD88, MYH9, MYO15B, NAAA, NBEAL2, NCALD, NCKAP1L, NCKAP5, NCS1, NDRG1, NDUFC2-KCTD14, NEFH, NEIL1, NELL1, NELL2, NES, NF2, NHSL1, NHSL2, NIM1K, NKAIN2, NME1-NME2, NMI, NMNAT2, NOC4L, NOL3, NOS3, NOTCH1, NOXA1, NPC1L1, NPDC1, NPNT, NPY1R, NPY5R, NR2F1, NRARP, NRP1, NRXN3, NT5E, NUP214, NUPR1, NWD2, OAS3, OBI1, OLFM2, OPRL1, OSMR, OTUD7A, PACSIN2, PADI3, PALM3, PALMD, PAQR6, PARVB, PCBP3, PCDH17, PCDH7, PCDH9, PCDHB2, PCSK2, PDE11A, PDE1B, PDE4B, PDGFC, PDIA2, PDIA4, PES1, PFKFB4, PGAM5, PHF21B, PHF5A, PHYHD1, PIGZ, PIM3, PKIA, PKN3, PLCB2, PLCL1, PLD5, PLEKHA4, PLEKHA6, PLEKHH1, PLPP7, PLTP, PLXNA4, PLXNB1, PLXNB2, PMAIP1, PMF1-BGLAP, PNCK, POU6F2, PPARA, PPM1F, PPP1R13L, PPP1R14C, PPP1R26, PPP1R3E, PPP4R4, PPP6R2, PRADC1, PRAME, PRDM8, PRICKLE1, PRKCH, PRODH, PRR35, PRR5, PRRC2B, PRSS23, PRSS27, PRSS53, PRSS8, PTAFR, PTGER2, PTH1R, PTP4A1, PTPN3, PTPRO, PTPRZ1, PVALB, PXMP2, QPCT, QSOX2, RAB37, RAB3C, RAB7B, RABEPK, RABL2B, RAC1, RAI2, RALGDS, RALGPS1, RANBP1, RANGAP1, RAPGEF1, RAPGEF3, RASA3, RASAL1, RASD2, RASGEF1C, RASGRP3, RASL10A, RDM1, RERG, RGL1, RGPD8, RGS11, RHBDD3, RHBDF2, RHBDL1, RIBC2, RIMS1, RIMS2, RND2, RNF123, RNF175, RNF185, ROR1, RPL15, RPL22L1, RPL29, RPL3, RPL32, RPL35, RPL7A, RPRML, RPS19BP1, RTCB, RTL10, RTN1, RUNX1T1, RUNX2, RUNX3, S1PR3, SALL4, SARM1, SAT1, SCAI, SCARA5, SCARF2, SCART1, SCG5, SCN2B, SCN9A, SCO2, SCUBE1, SDF2L1, SELENOM, SELENOO, SELENOS, SEMA3C, SEMA6D, SEPTIN5, SERPINB9, SESN2, SETBP1, SEZ6L, SH2D3C, SH3BGRL3, SH3GL2, SH3GLB2, SHANK3, SHISA2, SHROOM2, SIPA1L2, SIRAL2, SKAP1, SKAP2, SKIDA1, SLAIN1, SLC13A4, SLC15A4, SLC16A5, SLC16A7, SLC16A8, SLC17A9, SLC19A3, SLC1A1, SLC1A4, SLC24A4, SLC25A21, SLC2A4, SLC31A2, SLC35E4, SLC4A10, SLC4A11, SLC5A12, SLC68A1, SLC6A11, SLC6A17, SLC6A9, SLC7A11, SLC7A8, SLC9A5, SLIT2, SLITRK1, SLITRK3, SMARCB1, SMC1B, SMTN, SNAP29, SNCA, SNCB, SNCG, SNED1, SNRPD3, SNX19, SNX30, SORBS2, SORCS1, SORCS2, SP110, SPACA9, SPAG4, SPAG6, SPATA18, SPG11, SPINK5, SPMIP4, SPOCK3, SPRN, SPRY2, SQOR, ST14, ST3GAL1, ST3GAL3, ST6GALNAC6, STMND1, STX1B, SUCLG2, SULT1A3, SULT1A4, SULT1C4, SULT4A1, SUSD2, SYN2, SYNPO, SYP, SYT13, SYT3, SYT9, SYTL5, TAF1B, TANGO2, TAX1BP1, TBC1D10A, TCEAL7, TCHH, TCN2, TDG, TEX14, TEX19, TEX22, TFAP2A, TFIP11, THAP7, THBS3, THSD7A, TIMP4, TJP2, TLE4, TMEFF2, TMEM121B, TMEM144, TMEM145, TMEM154, TMEM179, TMEM203, TMEM245, TMEM35A, TMEM42, TMEM74B, TMPRSS13, TMT1A, TNC, TNFRSF1B, TNFRSF25, TNFRSF9, TNRC18, TOB2, TOP3B, TOR1B, TOR2A, TOR4A, TP53I3, TRABD, TREX2, TRIM32, TRIM58, TRIM7, TRIM73, TRPV2, TRUB2, TSC1, TSPAN11, TSPAN12, TSPAN13, TSPAN32, TSPAN7, TSSK3, TTLL12, TTLL3, TTYH3, TUBB2A, TUBGCP6, TXLNB, TXN2, UBE2B, UBE2L3, UFD1, ULBP1, ULK1, UNC13A, UNC5A, UNCX, USP20, VAMP8, VAV2, VAV3, VIPR2, VSIR, WHRN, XBP1, XRCC6, YWHAH, ZBED4, ZBTB26, ZBTB6, ZDHHC11, ZDHHC22, ZER1, ZFP37, ZFR2, ZMAT1, ZMAT3, ZMAT5, ZNF26, ZNF28, ZNF285, ZNF331, ZNF35, ZNF441, ZNF469, ZNF471, ZNF483, ZNF497, ZNF502, ZNF577, ZNF605, ZNF630, ZNF649, ZNF681, ZNF79, ZNF793, ZNF804A, ZNF83, ZNF84, ZNF85, ZNF883, ZNF891, ZSCAN16, ZSCAN18

Column: elife-94811-supp1.xlsx-DCP1bKO_WT-Unnamed_7
Genes (1429): ABCA8, ABCB1, ABCC11, ABCC8, ABCD1, ABCE1, ABCG1, ABHD11, ABHD14B, ABHD6, ABRAXAS1, ABTB1, ACAD11, ACAP3, ACAT2, ACBD4, ACCS, ACE2, ACHE, ACOT11, ACOX2, ACSF2, ACTA2, ACY1, ADA, ADAM15, ADAMTS1, ADAMTS10, ADAMTS13, ADAMTS14, ADAMTS2, ADAMTS7, ADAMTSL4, ADCK5, ADCY5, ADCYAP1R1, ADGRB2, ADGRV1, ADSS1, AFTPH, AGAP4, AGAP5, AGAP9, AGRN, AHR, AK7, AK8, AK9, AKAP3, AKAP5, AKR1C2, AKR1C3, ALDH16A1, ALDH1A1, ALDH1A2, ALDH1L1, ALDH3B1, ALKBH6, ALKBH7, ALKBH8, ALOX15B, ALOX5, ALPK2, ALPL, ALS2CL, AMBN, AMHR2, AMOTL2, AMT, ANK1, ANKRD12, ANKRD16, ANKRD24, ANKRD34A, ANKRD40, ANO10, ANXA11, ANXA3, ANXA4, AOC2, AOC3, APBB3, APEH, APOBEC3G, APOL2, APOLD1, APRT, AQP4, ARC, ARFGEF3, ARHGAP33, ARHGAP4, ARHGDIG, ARHGEF19, ARL8B, ARRDC3, ARSG, ARSJ, ASAP3, ASDURF, ASGR1, ASL, ASMTL, ASPG, ASPHD1, ATF5, ATG16L1, ATMIN, ATP11B, ATP2A3, ATP2B3, ATP6V1G2, ATP8B3, B3GNT8, BACC1, BAIAP2L2, BAIAP3, BASP1, BAZ2B, BBC3, BBLN, BCAM, BCAS1, BCLAF1, BEAN1, BEGAIN, BEND5, BEST1, BEX5, BICDL2, BLVRB, BMAL1, BMP2, BMP3, BNC1, BNIP3, BORCS5, BPNT1, BRCC3, BRI3, BRI3BP, BRICD5, BRMS1L, BRPF3, BSN, BSPRY, C12orf60, C16orf86, C16orf95, C16orf96, C17orf107, C19orf81, C1D, C1GALT1C1, C1QL4, C1QTNF12, C1QTNF6, C1R, C1RL, C1orf167, C1orf53, C21orf140, C3, C4A, C4B, C4orf36, C5, C6orf141, CA3, CABCOCO1, CABLES1, CACHD1, CACNA1C, CACNA1H, CACNA1I, CADM2, CALCB, CALML6, CALY, CAMK2N2, CAND2, CAPN12, CAPN5, CAPN6, CAPS, CARD6, CARMIL2, CASP10, CASP8, CASS4, CBARP, CBLN1, CCAR1, CCDC112, CCDC14, CCDC181, CCDC191, CCDC61, CCDC66, CCDC69, CCDC71, CCDC74B, CCDC78, CCDC85B, CCDC88B, CCN3, CCNJL, CCR10, CD101, CD4, CD47, CD7, CD72, CDADC1, CDC26, CDH15, CDH2, CDH23, CDH24, CDH3, CDHR1, CDK10, CDO1, CDT1, CEACAM1, CELF5, CELSR3, CEP131, CEP19, CFAP221, CFAP251, CFAP298-TCP10L, CFD, CFI, CGB7, CHAC1, CHCHD1, CHCHD10, CHCHD5, CHCHD6, CHD5, CHKB, CHLSN, CHN1, CHORDC1, CHRD, CHRDL1, CHST6, CHST8, CHST9, CIB2, CILP2, CIRBP, CISH, CITED4, CLCN4, CLCNKB, CLDN1, CLDN23, CLDN5, CLDND2, CLEC11A, CLEC2D, CLGN, CLIC5, CLIP2, CLK1, CLMB, CLSTN3, CLYBL, CMTM8, CNN1, CNTF, CNTNAP2, COL13A1, COL18A1, COL23A1, COL26A1, COL3A1, COL6A2, COL6A6, COL9A2, COMMD4, COMMD6, COMP, COMTD1, COPS7A, CORO2B, CORO6, COX6B2, CPAMD8, CPPED1, CR2, CRAT, CREB3L4, CRELD1, CRHR1, CRIP2, CRISPLD1, CRMP1, CRTAP, CRY1, CSF3R, CSPG4, CTNNBIP1, CTRL, CTSS, CUEDC2, CUL3, CUL7, CWC22, CXCL12, CXCL16, CXCR2, CXCR4, CYP1B1, CYP4F22, CYP4X1, CYP51A1, CYS1, CYSRT1, D2HGDH, DAB1, DACT3, DALRD3, DCP1A, DCP1B, DDAH2, DDX11, DDX60, DEF6, DENND1C, DENND2A, DENND6A, DENND6B, DEPP1, DERA, DERL3, DGCR6, DGCR6L, DHCR7, DHDH, DHFR, DHRS2, DIAPH2, DLX3, DMBX1, DMRT3, DNAI7, DNAJA1, DNAJA4, DNAJB1, DNAJC2, DNAJC25, DNAJC4, DNPEP, DOCK1, DOCK6, DOK3, DOK7, DPCD, DPH6, DPP7, DPYSL3, DPYSL4, DRC1, DTX3L, DTX4, DUSP15, DUSP2, DUSP6, DUSP9, DYNC2I2, DYRK3, DYSF, DZIP1L, EBF4, ECHDC2, ECI1, EDA2R, EDEM1, EEF1A2, EEF1AKMT2, EEF1B2, EEFSEC, EFCAB12, EFEMP2, EFL1, EFNA2, EGF, EGFL7, EGR1, EGR3, EHBP1L1, EIF3CL, ELFN2, EMID1, EML2, EML3, EML5, ENKD1, ENO2, ENPP2, ENPP4, EPCAM, EPHA8, EPHB1, EPHX2, EPHX4, EPPK1, ERICH5, ESAM, ESF1, ESRP2, ETFBKMT, ETHE1, ETNK2, ETNPPL, ETV5, F8A1, FA2H, FAAH2, FAAP100, FAM124A, FAM133B, FAM156B, FAM169A, FAM181B, FAM184A, FAM184B, FAM186B, FAM20C, FAM222A, FAM228B, FAM241A, FAM43B, FAM53A, FAM86B1, FANK1, FAR2, FBF1, FBLN2, FBN3, FBXL15, FBXL7, FBXL8, FBXO11, FBXO24, FBXO43, FBXW4, FCGR2A, FCHSD1, FCRLB, FDXR, FERMT1, FES, FGD5, FGF17, FGF8, FGFBP1, FGFR3, FGFR4, FGGY, FHAD1, FHIT, FIGNL2, FLT1, FLT3, FMN1, FNDC10, FOS, FOSB, FOXA1, FOXD4, FOXF1, FRMPD1, FRS3, FSTL1, FSTL3, FUNDC1, FUOM, FUT1, FUT9, FUZ, FXYD6, FZD10, FZD6, FZD8, G0S2, GAA, GABARAPL1, GABBR1, GABRD, GABRR2, GAL3ST1, GALC, GALNT12, GALNT3, GALNT8, GAMT, GAN, GAPDH, GAR1, GAREM2, GARIN1A, GAS6, GATC, GBP1, GCNA, GCNT2, GDE1, GDF10, GDF11, GEM, GET1-SH3BGR, GFPT1, GFRA3, GGACT, GGT7, GJA1, GJA3, GJB2, GKAP1, GLI4, GLIS1, GLRB, GMIP, GNG4, GOLGA8N, GPATCH4, GPC2, GPC6, GPCPD1, GPR137C, GPR156, GPR37, GPR4, GPR50, GPR75, GPR85, GPSM3, GPX1, GRAMD1C, GRHL1, GRID1, GRIN3B, GRIP2, GSN, GSTK1, GSTO1, GSTO2, GSTP1, GTF2H4, GUCY1A1, GUK1, H1-10, H1-2, H2AJ, H3C6, HAPLN2, HAS3, HAUS4, HBQ1, HCFC2, HCLS1, HDAC10, HEMK1, HES4, HES5, HEXIM1, HHIP, HLA-A, HLA-DMA, HLA-DOA, HLA-DRA, HMCN2, HMG20B, HMGCS1, HMGN5, HMOX1, HMX1, HMX2, HNRNPA1L3, HNRNPH1, HNRNPR, HOGA1, HOOK1, HOXD4, HPGD, HPS6, HS6ST3, HSD17B8, HSF4, HSP90AA1, HSPA1A, HSPA4L, HSPG2, HSPH1, HTRA1, HTRA3, HYPK, ICAM5, ID1, ID3, IFFO1, IFI16, IFI27L2, IFI44L, IFIH1, IFIT2, IFT122, IGDCC3, IGFBP3, IGFBP5, IGFN1, IGSF10, IL12A, IL15RA, IL17RC, IL17RE, IMMP2L, IMPDH2, INAFM1, INAVA, ING4, INHA, INHBE, INPP5D, INSC, INSIG1, INSYN2B, IPCEF1, IQSEC3, IRF6, ITGA2B, ITGA9, ITIH4, ITIH5, ITIH6, IZUMO4, JAK3, JAKMIP2, JMJD6, KANK3, KBTBD8, KCNA1, KCNE4, KCNH3, KCNIP2, KCNJ14, KCNJ3, KCNMA1, KCNN1, KCNN4, KCNQ2, KCNT1, KCP, KDM6A, KIAA0408, KIAA0513, KIF12, KIF17, KIF1A, KIFC2, KLF15, KLF2, KLHL17, KLK8, KLLN, KNDC1, KPNA4, KREMEN2, KRT8, KRTAP19-1, KSR2, LAMA1, LAMB2, LAMC3, LAMP3, LCAT, LCLAT1, LDHD, LGALS1, LHPP, LHX4, LIG1, LIMD2, LIME1, LIMS2, LIN7B, LINGO3, LIPG, LMNTD2, LMO3, LONRF2, LOXL1, LOXL2, LOXL4, LRCH2, LRIF1, LRP2, LRRC20, LRRC23, LRRC27, LRRC4, LRRC56, LRRC66, LRRC75B, LRRK1, LRRK2, LRTM3, LTBP4, LTK, LTV1, LUM, LURAP1L, LYAR, LYRM9, MACO1, MACROD1, MAFB, MAGEA11, MAL2, MAMDC4, MAN2C1, MAP2K2, MAP3K6, MAP3K8, MAP4K1, MAPK11, MAPK12, MAPK13, MAPK15, MAPK8IP2, MARVELD1, MATK, MBOAT1, MCRIP1, MDK, MECR, MED12L, MED17, MEGF6, MEIOSIN, MELTF, MEOX1, METRN, METTL27, MFAP4, MFNG, MFSD2A, MFSD6, MGAT4A, MICAL1, MICALL2, MIER3, MIF, MINAR1, MLC1, MLF2, MMP2, MMP23B, MMS19, MORC3, MORF4L1, MOSPD3, MPHOSPH10, MPHOSPH8, MPND, MPZL2, MPZL3, MRAS, MRC2, MROH7, MRPL51, MSRB2, MSS51, MST1, MST1R, MTCL3, MTMR11, MTRF1L, MTUS1, MTUS2, MUC19, MUC5B, MVP, MXD1, MXD3, MYD88, MYH14, MYH3, MYL5, MYLK, MYO15A, MYO15B, MYOD1, MYOM2, MYOM3, MYOZ1, NAA80, NACAD, NADSYN1, NAP1L3, NAPRT, NBDY, NCALD, NCAPD2, NCKAP1L, NCKAP5, NCOA5, NCOA7, NDUFAF3, NDUFAF5, NDUFB4, NDUFC2-KCTD14, NEB, NECAB1, NECAB2, NECAB3, NEFH, NENF, NES, NEURL1, NFAM1, NFATC4, NFE2L2, NFKB2, NFKBIL1, NIBAN1, NIPA1, NISCH, NKX2-8, NLGN2, NLRP1, NMI, NMNAT3, NMUR1, NOD1, NOL3, NOL8, NOP14, NOP53, NOTCH3, NOXA1, NPAS1, NPB, NPC2, NPHP3, NPM3, NPR1, NPTX1, NPY1R, NPY5R, NR2E1, NR5A2, NRBP2, NSMCE4A, NT5M, NTRK1, NUCB2, NUDT18, NUPR1, NXF3, NYAP1, OCA2, OCLN, OGDHL, OGFOD3, OLFM2, OLFML2B, OPRD1, OPRL1, OR7C1, ORAI3, OS9, OSBPL7, OSTN, OTOG, OTUD1, OTX2, OXGR1, P2RX2, P2RY1, P2RY11, P3H3, PADI3, PAF1, PALD1, PALM, PALM3, PALMD, PANX2, PAOX, PAPLN, PAPSS2, PARM1, PARP9, PATL1, PBLD, PCBP4, PCCB, PCDHB15, PCDHB2, PCOLCE, PCSK1N, PCSK4, PCYOX1L, PDCD10, PDE4DIP, PDIA2, PDK1, PDLIM2, PDLIM4, PDP2, PDZD4, PDZD7, PEX11G, PEX16, PEX39, PEX5L, PFKFB4, PFKL, PGAP3, PGBD2, PGGHG, PHB2, PHC1, PHLDB2, PHYH, PIANP, PIDD1, PIK3R3, PIK3R5, PIP5KL1, PIR, PITX3, PKIA, PKP2, PLA2G6, PLCD1, PLCD4, PLD2, PLEKHA7, PLEKHG5, PLEKHN1, PLGRKT, PLK3, PLK5, PLPPR3, PLPPR4, PLSCR3, PLTP, PLXND1, PMF1-BGLAP, PNCK, PNPLA3, PNPLA4, PODXL, PODXL2, POLD2, POLD4, POLL, POMC, POU3F1, POU3F2, PPARGC1A, PPDPF, PPEF1, PPFIA2, PPFIA4, PPFIBP1, PPIG, PPL, PPM1J, PPM1N, PPOX, PPP1R13L, PPP1R35, PPP2R2A, PPP2R3B, PRKCB, PRKG1, PRKG2, PRKN, PRODH, PROX1, PRR15, PRR29, PRR35, PRR7, PRRT2, PRSS23, PRSS53, PRUNE2, PRX, PSD, PSD4, PSPN, PTAFR, PTCHD1, PTGER2, PTGES, PTH1R, PTP4A1, PTP4A3, PTPN23, PTPN5, PTPRM, PTRH1, PXYLP1, PYCARD, PYROXD2, QPCT, RAB37, RAB3IP, RAB40A, RAB43, RAB9B, RABL3, RAC2, RAC3, RAET1G, RAP1B, RAP2B, RASA4B, RASGEF1A, RASGEF1B, RASGRF2, RASGRP1, RASSF4, RBBP8, RBFOX3, RBKS, RBM47, RDH11, RDH12, RENBP, RETREG1, REX1BD, REXO5, RFTN1, RFX6, RGL2, RGPD3, RGS10, RGS11, RHBDF1, RHCE, RHOB, RNF157, RNF31, RNF6, RNFT2, ROBO3, RPAP3, RPL13, RPL13A, RPL14, RPL15, RPL18A, RPL24, RPL27, RPL29, RPL3, RPL32, RPL37, RPL39, RPLP0, RPLP1, RPLP2, RPRM, RPRML, RPS10, RPS12, RPS16, RPS19, RPS20, RPS21, RPS29, RRAS, RTL8C, RTN2, RTN4RL1, RYR2, S100A16, S1PR3, SACK1B, SAFB2, SAMD11, SAMD12, SAMD9, SAMD9L, SAMHD1, SAPCD1, SARDH, SAXO5, SCARF2, SCART1, SCG3, SCN5A, SCN9A, SCUBE1, SDC1, SDHAF4, SDSL, SEC24D, SEC31B, SEC62, SELENOH, SELENOM, SELENOP, SELENOS, SELENOT, SELENOW, SEMA3B, SEMA4A, SEMA4G, SEMA5B, SENP7, SEPTIN1, SEPTIN5, SERTM1, SEZ6L2, SFR1, SFXN3, SGCE, SGPP2, SH3BP1, SH3YL1, SHC2, SHKBP1, SHLD3, SHROOM2, SIAH2, SIGLEC10, SIM1, SLAIN1, SLC12A4, SLC12A9, SLC16A5, SLC16A6, SLC16A9, SLC17A9, SLC1A3, SLC1A4, SLC22A31, SLC25A21, SLC25A28, SLC25A29, SLC25A39, SLC25A4, SLC25A45, SLC27A1, SLC27A2, SLC29A4, SLC2A3, SLC2A4, SLC2A4RG, SLC30A10, SLC30A3, SLC30A4, SLC37A4, SLC38A1, SLC41A3, SLC43A2, SLC4A10, SLC66A3, SLC67A1, SLC67A2, SLC68A1, SLC6A1, SLC6A11, SLC6A16, SLC6A9, SLC7A8, SLC8A1, SLC8A2, SLC9A2, SLCO2A1, SLCO4C1, SLFNL1, SLITRK3, SLTM, SMCHD1, SNAI2, SNCB, SNPH, SNTA1, SNTB1, SNX19, SOCS5, SORBS3, SORCS2, SORT1, SOWAHD, SP100, SP110, SP140L, SPACA9, SPAG1, SPAG17, SPAG4, SPARC, SPATA20, SPDYC, SPEG, SPICE1, SPINK5, SPOCD1, SPPL2B, SPRED3, SPSB4, SRGN, SRP19, SRRM3, SSB, SSBP4, SSH3, SSPN, ST3GAL3, ST3GAL6, ST7, STAC2, STARD8, STING1, STMN3, STMND1, STXBP5, STXBP6, STYXL1, SULT1A4, SULT1C2, SULT2B1, SUMF2, SUPT3H, SUSD4, SUZ12, SV2A, SYN2, SYNCRIP, SYNE4, SYNPO, SYT17, SYT5, SYT9, SYTL1, SYTL5, TAS2R14, TASOR, TBC1D2, TBCB, TBCE, TBK1, TCEA2, TCIRG1, TCTN3, TDG, TDO2, TELO2, TENM2, TEX15, TEX261, TFRC, THBS3, THSD4, TIMP1, TJP1, TKFC, TM7SF3, TMA7, TMC5, TMC6, TMED5, TMEFF2, TMEM132B, TMEM134, TMEM160, TMEM219, TMEM256, TMEM258, TMEM35A, TMEM42, TMEM54, TMEM59L, TMEM74, TMEM74B, TMEM8B, TMIE, TMPRSS13, TMX4, TNC, TNFRSF10C, TNFRSF13C, TNFRSF1B, TNFRSF25, TNNC1, TNS3, TOB1, TOP1, TPM2, TPRA1, TRABD2B, TRADD, TRAF1, TRAPPC6A, TRDMT1, TRIM34, TRIM58, TRIM66, TRPC1, TRPM4, TRPV4, TRPV6, TSKS, TSLIG3C, TSNAXIP1, TSPAN11, TSPO, TSPYL2, TSSK6, TTLL3, TTYH2, TXNL1, TXNRD3, TYW3, UBA3, UBA52, UBE2L6, UBE2QL1, UBE4A, UBXN11, UBXN2B, UGT2B4, ULBP1, ULK4, UNC5A, UPK3BL1, UPK3BL2, UQCRHL, URAD, USH1C, USP43, USP44, USP5, USP53, UTS2R, VAMP1, VGF, VIM, VPS37D, VPS51, VSTM2L, VWA1, VWA5A, WAS, WDR31, WDR90, WNK4, WNT3A, WNT5B, WSCD1, WTIP, XKR5, XKR7, XPNPEP1, XPOT, YBX3, YPEL3, ZBBX, ZBTB35, ZCCHC12, ZDHHC11, ZDHHC12, ZDHHC22, ZFHX2, ZFP91, ZFPM1, ZFR, ZHX1, ZKSCAN1, ZMAT1, ZMPSTE24, ZNF112, ZNF136, ZNF19, ZNF20, ZNF227, ZNF234, ZNF235, ZNF276, ZNF329, ZNF331, ZNF35, ZNF385C, ZNF396, ZNF433, ZNF44, ZNF440, ZNF441, ZNF480, ZNF501, ZNF510, ZNF517, ZNF525, ZNF540, ZNF552, ZNF567, ZNF570, ZNF579, ZNF581, ZNF587B, ZNF605, ZNF627, ZNF644, ZNF664, ZNF681, ZNF721, ZNF726, ZNF775, ZNF785, ZNF799, ZNF804A, ZNF814, ZNF85, ZNF862, ZSCAN16, ZSCAN18, ZSCAN5A
